Gene lists read by software from the paper's tables and supplementary files (Rummagene). Names were converted to human gene symbols, whatever the organism studied; row order is not kept.

Genes (18): AGTR1 LAMA2 LEPR IL1A CA12 ADRB3 GUCY1A1 TNF TOP2A IL1B CNR1 PPARA IL6 TXNRD1 TYMS PPARG NR1H4 BSG
Column: 41598_2017_Article_10930.nxml--Corresponding_gene_s
Caption: Among genes with genetic evidence for NAFLD and genes in the progression signature, **2**  Marketed and clinical trial drugs targeting protein products of genes in the 218-gene NAFLD progression signature or genes with genetic evidence for NAFLD. The drugs are ordered by their therapeutic applicationNR1H4PPARGLEPRPPARAADRB3ATP1A1FXYD2AGTR1GUCY1A3BSGIL1AIL1BTNFIL6TYMSTOP2ATXNRD1CA12CNR1LAMA2

Genes (278): IRS1 PBK CFD RAB11FIP5 YWHAH ASPA LUM APOE FABP2 ERICH5 MRAS COL1A2 ABCB11 IL1B SLC34A2 ITM2C MERTK LYPLAL1 RND2 NR1H4 EGFLAM RORA UBD RTN1 MCM10 FCN2 TM6SF2 MYO19 MR1 MCM6 TPGS2 ERN1 UCP3 H2AC6 IGSF3 TXNRD1 RGS5 SEL1L3 DOK6 KCNN2 ITCH MT1M PPARG SEC31A IL6 WDHD1 AMT SLC35G1 KLF6 FUT4 ABCC4 DUSP10 LTBP3 SLFN5 UHRF1 KCNAB2 MPZL1 TLR4 NSF SOD2 ZMAT3 CERCAM TMSB4X PIGR DOCK8 PTGDS CLIC6 MACROH2A1 EHF DHRS9 ENPP5 TENM3 VSIG10 FAT1 TCEAL9 STAT1 PARVB RAD51AP1 CAV2 LAMA2 TNIK CXCL9 SPP1 APOL3 KCNAB1 ITGB5 TUSC3 MND1 SLC16A10 CLEC4G LPL GCLC FXYD2 CNR1 CXCL12 CNTNAP2 EPB41L4A ANXA13 LOXL1 ROBO1 MBOAT7 PMEL CRACR2A ATP1A1 CD14 CAPN6 PPIC RNASE1 LEPR PEG3 GSTA3 CXCL6 MT1A SCML4 COL3A1 MARCKS LYVE1 DNAJC12 CENPK SLC1A1 SYPL1 DCN IFNL3 LPIN1 PPP1R3B BCAT1 CA12 BNIP3L CDKN3 ASPG QRICH1 LRRC57 TNF MVP MAP1B OIP5 GCKR SPINK1 CNKSR1 GPC3 XPNPEP3 ATP9A SREBF1 COL10A1 ADHFE1 AKR1B10 TERF2IP PARVA GNG12 LAMA3 ELMO2 AGTR1 LYPD1 SPECC1 SFRP5 SLC27A5 ST3GAL6 FES CCS ILDR1 NFX1 CCL19 FDFT1 APOC3 ZWINT CLOCK IL1A HKDC1 NCAN IL32 FCAMR NR1I2 ACLY ADCY7 NIBAN2 TGFB1 CSTB FABP4 MTHFR TCF7L2 MANBAL CD24 TP53I3 TIGAR OLR1 ADAMTSL2 SYAP1 BSG TYMS MT1E GRTP1 DTL PCOLCE2 SLC2A1 MIF CHST9 GCAT KIF18A CATSPERB AQP4 PPARA CBLN3 PCBP4 TXN TMPRSS6 ZRANB1 PEMT PPARGC1A SULF2 COL5A1 ADRB3 FBL SREBF2 CYP2E1 PZP KDELR3 SAMM50 ITGAM CHUK CCDC146 STMN2 GNMT TENT4A ISLR MOXD1 VIL1 ENPP1 DKK3 HFE PRXL2B HELLS WDR76 PTPRD SLC25A18 RFX5 CYP2C19 APOF GUCY1A1 EPCAM RCL1 FAM3B TOP2A ARF3 MCM4 CCL23 CENPV COL6A2 SOX9 STAT3 FBLIM1 TUBG1 COL13A1 ALDOA RBM10 NCK2 PNPLA3 PRKAA2 MRPL57 AJUBA NUSAP1 LBH DEPDC1B ENPP2 VTCN1 HORMAD2 FAP ADIPOQ LRRN1 UBE2T MSI2 CENPU SLC44A3 SERPINE1 ADCY10 VPS45 CHDH CDH6 FMC1
Column: 41598_2017_10930_MOESM2_ESM.xls-Metaanalysis_NAFLD-Unnamed_1
Caption: Supplementary Data

Genes (98): BCAT1 SOX9 DEPDC1B GPC3 PCOLCE2 CDKN3 CYP2C19 CHST9 RORA RFX5 SPP1 SEL1L3 FCN2 VIL1 CD24 MARCKS ANXA13 CDH6 EPCAM ZWINT ENPP2 MCM6 FAM3B HKDC1 CXCL12 ASPG KDELR3 FCAMR ENPP5 PTGDS MAP1B DOCK8 CENPU MT1M GNMT TXN ST3GAL6 CLIC6 CXCL9 FXYD2 PBK KCNN2 COL5A1 EHF NUSAP1 SLC44A3 LUM AKR1B10 TYMS CXCL6 PRKAA2 ZMAT3 DTL UHRF1 APOL3 COL3A1 CENPK IL32 FABP4 TOP2A CCS CCDC146 TUSC3 MT1A AMT VTCN1 CCL19 RAD51AP1 CCL23 LAMA2 PZP MOXD1 APOF NFX1 ERICH5 DCN ACLY FAP DKK3 UBD ROBO1 MCM4 MND1 HELLS RTN1 MCM10 COL1A2 AQP4 CAV2 UBE2T NCK2 STMN2 STAT1 ABCC4 LBH MT1E FAT1 SLC16A10
Column: 41598_2017_10930_MOESM2_ESM.xls-Validated_published_genes-Unnamed_2
Caption: Supplementary Data

Genes (89): TYMS PTPRD TP53I3 OIP5 MT1E GCLC RNASE1 UBD LYVE1 MCM6 GCKR CYP2C19 TLR4 CCL23 ABCC4 AKR1B10 IRS1 CCL19 NUSAP1 CENPK MPZL1 COL3A1 CFD DCN TPGS2 MT1M MARCKS CXCL6 UBE2T LOXL1 MRAS ADCY7 YWHAH CLIC6 MOXD1 UHRF1 IL32 COL5A1 ST3GAL6 BSG COL6A2 LAMA2 DTL PCOLCE2 KCNN2 DNAJC12 APOE AMT AGTR1 GCAT FABP4 RFX5 SLC27A5 ARF3 TOP2A ENPP1 MVP CCS CAV2 ATP1A1 ZWINT FXYD2 VTCN1 HELLS MCM4 VPS45 ITGB5 SEL1L3 ASPA FDFT1 COL1A2 ACLY ADAMTSL2 ENPP5 RCL1 GNMT SPP1 GUCY1A1 SOX9 KLF6 ENPP2 CSTB TM6SF2 GPC3 FAT1 RAD51AP1 PIGR CDKN3 LUM
Column: 41598_2017_10930_MOESM2_ESM.xls-Metanetwork_NAFLD-Supplementary_Table_S4_NAFLD_progression_meta-network
Caption: Supplementary Data

Genes (98): ZRANB1 ITGB5 LUM FAT1 PCOLCE2 COL5A1 GNMT PNPLA3 CENPV MT1M TMPRSS6 ITCH MRAS DOCK8 TUBG1 CCL19 ADAMTSL2 PTGDS FMC1 RNASE1 MPZL1 CHST9 HORMAD2 UBE2T DNAJC12 CLEC4G SREBF2 MCM10 DTL TP53I3 CCS FCAMR FABP4 LBH ENPP1 ZWINT CCDC146 OIP5 SEL1L3 TUSC3 NR1I2 GPC3 LYVE1 UBD ASPG PPARGC1A CSTB COL3A1 UHRF1 AKR1B10 RAD51AP1 MND1 CENPK COL6A2 DCN ADHFE1 SLC27A5 NIBAN2 GCAT ZMAT3 GUCY1A1 LAMA2 SLC16A10 RCL1 CLIC6 IL32 MCM6 CENPU ST3GAL6 MOXD1 NUSAP1 ROBO1 WDR76 TCEAL9 STMN2 LOXL1 PTPRD TYMS CHUK TMSB4X YWHAH VTCN1 TENT4A PBK SPP1 MARCKS TOP2A CD24 ENPP2 EHF CXCL12 SFRP5 LPL TLR4 ENPP5 MVP SERPINE1 SOX9
Column: 41598_2017_10930_MOESM2_ESM.xls-Metanetwork_NAFLD-Unnamed_1
Caption: Supplementary Data

Genes (26): SCMH1 PCCA HBA2 DPYD CFI PNPO STRAP FEZ2 BPNT2 LAPTM4B ENPP1 SEC24B GOLT1B PCGF5 FTH1 IMPG1 NR4A1 TMEM59 BCLAF1 SAP18 TSG101 TMED7 CAT BDH1 ANXA7 DDAH1
Column: 41598_2017_10930_MOESM2_ESM.xls-Metaanalysis_HCV-Unnamed_1
Caption: Supplementary Data

Genes (829): NECTIN3 CCHCR1 PROC ZBTB18 AOX1 PDE2A PEA15 XPO1 ZNF835 PRELID3A NSUN5 SIRPG PCBD1 FOXO1 PPIF CD82 SLC22A1 AUTS2 ANKS1A KLHL12 IL13RA1 SZT2 WDR91 BIN1 PTTG1 PAPSS2 FGB NGDN CYP4F3 CLINT1 CSAD PPP1R12B PDGFC WASHC5 SNX4 TRIM16 C6 CHD3 E2F3 EHMT2 PRKACA PID1 RAD21 CYP2C9 SPRY2 PTEN GCH1 SRPX VOPP1 WHRN LHX2 CIDEB AGPS PIGC TECR CORO1C KITLG FUT3 CPN2 PELP1 BRMS1 PPME1 AAR2 ZBTB20 C1QTNF1 PCK1 RBM22 CA5A KIF2C TPM3 PARVB NAALADL1 ARHGEF3 SEMA6D PTPRA AVPI1 ENPEP NFIB PBLD FAHD2A ZKSCAN3 YEATS2 CFB TBX19 RND1 COG2 UBE2NL TPM2 HMGXB3 GLRX TAGLN2 CALU RRM1 SNX1 KCNN3 PRPF6 ADAMTSL3 TMEM160 ECHDC2 ANKZF1 HSP90AA1 HSF2 EFL1 TMEM45A YWHAZ NPY1R MUC13 GCHFR TAT GPR143 F9 RNPEP LDB2 STIL TJP2 HES1 SATB1 MST1 PEG10 TFB1M PDE4DIP SUN2 PCYOX1 DNASE1L3 B3GALNT1 CSTF2 IKBKE IGF1 JUN MAPK1 GRK4 ATMIN ZBTB40 GTF2H1 ABHD2 FAM107A MRPS12 CDC20 NOAZFP PTK2 IL4R PROS1 DCAF13 ERLIN1 MICAL1 CDK9 GABRR1 PRG2 GAB2 GDF2 CEP162 LAMC1 GSTA4 CPN1 TBCD GPHN CTNNA1 MCM5 STMN1 CEP131 NQO1 MAP7 CRHBP NCOR1 HIPK2 THY1 FCN3 POLA2 CPOX ID1 RRP1B PPP6R1 AAK1 SLC31A1 SARAF PDE8A ORAI3 C4BPB TGFBR3 NPC2 TGFBR1 ARFGEF1 BARD1 LRP1 AGTR1 NIT2 ACADS MCL1 PDSS2 TPD52L1 ECH1 KAT2B KDM6B AURKA CYP2C8 RCAN1 TSPAN9 TMEM106C TVP23B BCAS4 CCDC93 RNF125 TRIB1 TBCE PTGDR2 PHLPP1 CYP2A13 CNTLN EXOC2 PLSCR4 PROX1 ANG ACBD4 ZBTB33 PLA2G12A KIFC1 RHOC LMNA MAT1A SMPDL3A CEP152 CNOT2 FLAD1 ACSM5 PRRG4 GPD1 ALDOB MRTFA CYB5A ZNF532 C1RL KDSR C9orf40 IER2 PDE3B PAIP2B IL1R1 CHST7 HGF IVD NLE1 MYL6B SERPING1 AZGP1 DNAJC16 FTH1 DBN1 C3 SIRT2 MLF2 TMEM209 CYP2C18 CHCHD7 MYBBP1A CYP4F11 IL1RAP KBTBD11 SGK1 LPA PPARA ZFTRAF1 CFP APOA1 HAO2 RXRA ADISSP TPMT TTPAL BMP2K ENAH S100A10 SHFL CTH CFLAR BHLHE40 ZNF674 GNE COL4A1 ALDH2 HABP2 DDX27 CA2 ADD1 SLC6A6 ACTB ZC3HAV1 TNNC1 SERPINI1 CMTM6 ACKR5 ECM1 TRMT5 PBXIP1 IFT54 GSTT2 LIPG GRIN1 SLC16A2 HTATIP2 ACADL VIPR1 SEC24B CYP2E1 FAM13A STX6 GGPS1 KIFAP3 MYLK TGM3 HPS4 VRK1 FGGY EED ABCC1 CPEB3 SFXN1 NCR3 SNAP23 KLHL7 HAMP BLVRA USP21 NAT2 CD4 ARK2N ACSL4 SLC39A14 VAMP4 AFF1 USH2A CLIC1 PAGE4 SUOX RB1CC1 ALDH4A1 ABAT SFXN3 DALRD3 SRPRA ZNF747 SPCS3 REG3A RCN2 ARG1 LSM4 NPPC SLC6A13 FAM131A PPP1R1A VKORC1 C1orf35 IGFALS LASP1 AGL RTN2 MAPRE1 EPAS1 EDA GMNN MMP9 ASPH CDC37L1 HPN HEATR6 IGBP1 ZNF419 ICAM3 ADIPOR2 PLPP3 CNPPD1 ANXA10 SQSTM1 CCR6 MTMR9 GAA HIGD1A F11 MT1X NECAP2 MT1H MAP4K4 MAPRE3 MT1F P2RY6 ADRA1B PSD4 STEAP4 MINDY3 CLSTN1 PTP4A3 IGFBP4 MLPH BDH1 HLTF PEAK1 PDK2 KDM8 BUB3 OLFML2B REXO5 ABCC9 SLC25A4 F8 MAOA JAKMIP2 TGM2 RHOB TMSB10 DGKD SERPINA10 DCTN4 RARS1 EPB41L4B STOM ARPC2 NT5DC2 PLIN1 AGXT C1R ZNF395 EML4 NUDT2 TSNAX CASP3 ADAM17 ANPEP HOMER2 ST6GAL1 C8A LRRC8D NFYC FAAP100 PIK3R4 GINS3 DPYD CNOT6 MLYCD EFNB3 EDNRB PPL SIGIRR MYD88 POMT1 GCDH FAT4 HP VDAC1 MAN1A1 HMGB2 MT2A CCNA2 CBR4 ERICH1 MCAM TARBP1 KLK10 PGM1 SRD5A2 SMAD2 PDK1 SLC39A8 GNAZ SOX5 CCDC88A CLIP2 IER5 NFIC RAMP3 DDAH2 PLCG1 ZNF16 C11orf71 COBLL1 MAGED2 STRADA H2AZ1 SNX11 CDHR2 CCNG2 MED15 MED20 ACADVL RIT1 KCNJ8 SMG7 EPM2A ABHD11 TOLLIP RACGAP1 FCF1 MEGF8 CYRIB RPL19 PIP4K2B FBXL7 RND3 PKM PRG4 CD81 KIF20A PNPLA3 GP1BA TRAK1 SIK1 ASGR2 ATXN7 PIP4K2C ITIH4 GPSM2 CHRNB1 DCAF11 GHR ACO1 BICD1 SLC38A6 PDCD6 COMT PGCKA1 RAB14 ENOSF1 RNF19B SLC25A20 ALAS1 TRMT11 FANCC CD7 RUFY3 GBE1 SCARA3 SFN CTSC RFXANK SMC4 KPNA2 SMYD3 NAGLU C8G NPM1 OSBPL10 HSD17B14 PODXL ARAF MAP2 AFP PLPBP ZSCAN16 KLF9 DXO SUB1 NABP2 PLA2G7 SLC25A42 SUPT3H NGFR ETS2 SLC27A2 GDI1 LIPC MTARC2 ATP6V1H RAB33B SLC39A6 LCAT PTH1R TP53BP2 TREM2 ZFP36 ZNF3 ALPL TACC3 CEBPB SEC14L4 EDEM1 GRPEL1 PNP TMEM134 FGA ZSCAN9 TAP1 CBS RAB11A DMPK STARD5 C8B ADGRA3 PAFAH2 PRC1 TOP6BL FABP5 SERPINF2 REPS2 GGT5 TMEM184C SLC35A3 MSH2 ZCCHC2 JUNB SLC7A11 OSBP HRAS PSME1 TM6SF2 DNAJB5 SORT1 ARMC6 SQLE SEMA3G KIF23 FUS PCNA CXCL2 NPC1L1 SRSF8 BACE1 KHK EIF2B2 FXN ANK3 NR0B2 EIF3D GOLIM4 MTCL2 CEBPD HYAL1 TAX1BP1 MCC GADD45B C9 ATP13A3 PLEKHF2 INTS1 KDM5B ETNK2 NEDD8 IL13RA2 ETFDH UTF1 FAM149A CBX3 VPS11 PNPO UCHL1 BTN2A2 SEC61A2 ADGRG6 ZNF334 SEMA5A AKAP9 USO1 NDUFS1 HSPB1 COQ6 APCS UBE2Z GEMIN8 DCTN5 PXDC1 CKAP2 THPO POLR1E MME ZNF133 CD34 MCM7 KLHL2 ASGR1 TMEM53 ACAA1 PAFAH1B3 PPP2R1B RCAN3 ARRB2 KIF2A LRRC19 CCL20 CAPG SETDB1 SYNE1 PRCC ACYP1 ZFP36L1 TRIM31 RNASEH2A ADK TMT1A TSR3 RNF130 BMP5 ALDH6A1 CUX2 MIS18A GPD2 TROAP SLC66A2 TBC1D2B SLC2A10 SWAP70 SHPK RECQL DERA DHX9 KCNK5 SLCO1B3 SLAMF8 PDGFA DIAPH1 EXD3 N4BP2L1 JAG2 GID8 PRUNE1 RAB27A ACADSB SLC35D1 PLAAT3 TFR2 KNTC1 TRIM14 MICB PGRMC2 SULT1C2 STEAP3 DRG1 GRN PPP2R5D NEK3 HSP90AB1 CUTA SMAD3 COL1A1 NFATC3 ATF5 CNOT4 ZNF7 AGMAT MACF1 MAGI1 STS SENP5 NAPA PPP4R1 SPSB3 SLC1A3 ATG2B CLEC1B DUSP9 SLC23A2 UBE2C GATD3 RGS10 ALDH8A1 TTLL1 MAP2K1 GNA14 EHD3 HMGN4 CARS1 VWA8 CLU MED7 ADAMTS2 SCARB2 MDK ANXA2 TDO2 S1PR5 VWF LIG1 FERMT2 EIF6 ATP6V1C1 ABCA1 ZNF248 ACSL1 TMEM14B MACROD1 MPC1 CNN1 GNA12 MASP2 CIZ1 SEC62 CTBS HSD17B12 INPP5B SCAMP3 HNRNPC EGR1 ZKSCAN4 PLVAP HEY1 BATF PIK3R1 CCNB1 EIF5 AOPEP TPST2 ZKSCAN5 MMACHC GCLC EGFR GCKR RBBP7 CD59 NR1I2 TNK2 SLC46A3 FNDC4 GJA1 ARPC5 TGIF2 KNOP1 IK CD14 ACTG2 PLAU ACVRL1 DHX35 CABYR CFI PWP1 CHRD PLK1 FAM111A ZFX GADD45G PPIH STAT2 APEX1
Column: 41598_2017_10930_MOESM2_ESM.xls-Metaanalysis_progression_to_HCC-Unnamed_1
Caption: Supplementary Data

Genes (796): CAT ZNF248 MAP2K1 MMP9 PCK1 CASP3 MST1 LASP1 UTF1 FABP4 SPSB3 MPZL1 PLA2G12A VDAC1 HOMER2 KIF20A SETDB1 NOAZFP VOPP1 CLIC1 ARG1 PPME1 CXCL12 ADAMTS2 CORO1C ALDH6A1 PRKAA2 TUBG1 ACYP1 RRM1 KITLG CEBPB FXYD2 C1R GCH1 EPAS1 SFXN1 BTN2A2 CHST9 RFXANK S100A10 NSF EFNB3 NAT2 GEMIN8 IGSF3 TGM2 ZNF674 COL4A1 PPP2R5D PPP1R1A KIF2C EDEM1 ZNF532 CCDC93 NPM1 RNASE1 LCAT CBR4 FAT1 TPGS2 EDA IGFBP4 STX6 CALU N4BP2L1 NGDN ST3GAL6 ACKR5 SYNE1 SERPINA10 H2AC6 ASPH NUSAP1 CD24 SMAD2 APOL3 COL1A1 TGIF2 SLC25A42 GOLT1B PARVB ANG TTLL1 AZGP1 ABCC9 GMNN SFN GAB2 OLFML2B LMNA MTCL2 IL1RAP NCOR1 TOP6BL ATG2B MCAM GATD3 DRG1 VAMP4 CHRNB1 MYLK ADRA1B TYMS CIZ1 VPS45 KAT2B MME CCNA2 RACGAP1 INPP5B TAX1BP1 TCEAL9 SNX11 DHX35 SYAP1 TRIB1 MAPRE1 INTS1 MRPS12 MOXD1 BMP5 ZFTRAF1 RXRA CCL19 CPN2 SMG7 PGM1 MAP7 ALDH8A1 TAT GRN MT1M MT1X PIP4K2B STRADA IER2 PNPLA3 ENOSF1 CNTNAP2 ADK CCL23 LAMA3 PCCA GPHN DTL ASPG CENPV ITCH FAM13A TGFBR1 GPD2 C9 SERPINF2 GADD45G SNAP23 PRPF6 ATP6V1H PGRMC2 PDCD6 REPS2 VPS11 HPS4 DKK3 GCAT NR4A1 FCF1 STMN2 PPP2R1B IVD BLVRA EML4 GINS3 YEATS2 AKAP9 MAN1A1 ENPEP APEX1 SLC39A14 AGMAT XPO1 ADAMTSL3 XPNPEP3 COL5A1 NPY1R TUSC3 SQSTM1 EPB41L4B RECQL LRRC57 STEAP4 CCHCR1 ABHD2 DXO HEATR6 VSIG10 DNAJB5 SLC39A8 MUC13 CNKSR1 TMEM184C CYP2C19 C1orf35 FNDC4 FAT4 CPEB3 UBE2C EPM2A COL1A2 DIAPH1 GBE1 C1QTNF1 SLC2A10 BICD1 DUSP9 CENPK SPCS3 NGFR BHLHE40 SERPING1 RBM22 HMGXB3 UHRF1 AOX1 ADGRG6 ADAMTSL2 MCL1 LBH ERICH5 VKORC1 ACSL4 ZNF395 RCAN1 NFYC ZWINT SULF2 THY1 DCTN4 QRICH1 ZBTB33 PIP4K2C NFIC ASPA AURKA KIF23 ANK3 SLC1A3 SEMA6D COMT EIF3D ENPP2 GID8 CNPPD1 ZMAT3 DDAH1 AGTR1 PNPO CTNNA1 PDE2A MCM10 MICAL1 FTH1 AFP SLC25A18 F9 PDK2 TP53BP2 AFF1 KNOP1 EHF GTF2H1 DGKD STIL HSPB1 RCAN3 GRTP1 NIT2 PARVA ALDOB PAFAH1B3 TOP2A PMEL PSD4 GLRX PCYOX1 MLPH ITIH4 C8B COL10A1 PPIH ACADSB BNIP3L PLK1 MED20 NUDT2 KDM8 FCAMR BRMS1 CKAP2 RAB14 PLSCR4 PBK PWP1 SCARA3 TARBP1 CMTM6 ABCA1 IGBP1 AMT MCM6 CEBPD SARAF RND3 SLAMF8 CDC37L1 TPM2 STAT2 LUM PRC1 AQP4 SMAD3 BDH1 SENP5 RND1 BARD1 ARHGEF3 LHX2 GPC3 PLA2G7 ITGAM ACAA1 GCLC ATP6V1C1 STAT1 CHRD ELMO2 CYP2C9 TRAK1 C11orf71 CFB MTMR9 C1RL CCNG2 FAM107A SLC34A2 WDR76 GCKR KIFAP3 CBX3 HABP2 EIF2B2 RAMP3 SLFN5 ZFP36L1 ABCC4 EED MLF2 BSG MT1H DPYD DDAH2 STARD5 ZNF835 KLK10 YWHAZ TJP2 PIK3R4 FMC1 MAGI1 FXN SLC46A3 PBLD BUB3 MCM5 TENT4A SLC39A6 MED7 CAPG ZBTB18 PLIN1 PRKACA CNTLN HAMP MDK SYPL1 ST6GAL1 MAPK1 HRAS ARPC5 MACF1 ISLR GPD1 DNAJC16 ANXA2 TXN ANPEP PPP4R1 KIFC1 CDHR2 LDB2 ALPL AGL ZNF7 CNOT4 ABHD11 CXCL2 ACVRL1 CYP4F11 ZKSCAN5 CPN1 TSPAN9 SEC14L4 IL13RA2 PPL ACSL1 TPMT KBTBD11 ETS2 GNA12 TRIM16 ATXN7 EXOC2 PCOLCE2 TSNAX ARAF CLEC4G GUCY1A1 MRPL57 RRP1B TMEM59 PRG4 KIF2A TMT1A RTN1 C6 CFI FAAP100 MRAS PIGC RAB33B PAFAH2 MTARC2 RUFY3 NLE1 C3 PCBD1 CDKN3 TGM3 KHK ENAH SIGIRR SLC23A2 FGB CYRIB CUTA MYBBP1A RFX5 ID1 ERLIN1 ERICH1 MAOA IGFALS EIF5 GDI1 CCS RAD51AP1 APCS TAGLN2 ENPP5 IL4R FEZ2 COQ6 MND1 AJUBA PDGFC IL32 ADCY10 CTBS CNOT6 IFT54 LAPTM4B TBCD ALAS1 ZSCAN16 CSTB COL3A1 TP53I3 USO1 ACSM5 SLC1A1 SLCO1B3 MR1 DCAF13 LRRC8D TPM3 SOX9 WDR91 NIBAN2 KCNJ8 SORT1 GRPEL1 SLC44A3 SULT1C2 CEP152 C9orf40 SCMH1 CSAD HSP90AA1 LRP1 SPP1 NR0B2 MCC CARS1 DHX9 COL6A2 WHRN CENPU UBE2T MED15 SUN2 EHMT2 ZNF133 SEL1L3 PBXIP1 NEK3 GNAZ SFRP5 PLPBP DCN FAM149A HSF2 JAKMIP2 ATP9A MSH2 CD34 TMEM53 UBE2Z GCHFR FAHD2A PGCKA1 TACC3 TGFBR3 SAP18 AAR2 KLF9 PEAK1 ADCY7 FUS SPECC1 APOF CHCHD7 SWAP70 MAT1A TFB1M CDH6 PDGFA AAK1 SOX5 PLVAP SCAMP3 KLHL2 NPPC UBE2NL ACO1 CD4 CSTF2 DUSP10 PCBP4 SLC16A10 VRK1 RCL1 CTSC MYL6B TRIM31 VIPR1 CA12 PRRG4 PTPRD FAP RNF130 ACADVL HSP90AB1 DNAJC12 HMGB2 CDK9 FERMT2 FCN3 F11 PXDC1 KNTC1 PTGDS ALDH4A1 SPRY2 CFP PKM PDSS2 ACTB AVPI1 PLCG1 CLEC1B MVP ASGR1 PPP1R12B GADD45B KLHL12 FGA EGR1 ECH1 HES1 FCN2 SRSF8 SHPK KDM5B PRUNE1 FUT4 ENPP1 GSTA4 SCARB2 DALRD3 NCR3 MIS18A DOCK8 POMT1 SLC31A1 TSG101 SEMA3G FAM111A HGF MT1F AGXT DDX27 TRIM14 GNE GNA14 COBLL1 MT2A CIDEB STMN1 PROX1 TERF2IP MASP2 TBC1D2B RAD21 FABP5 ACTG2 ACLY HNRNPC HYAL1 GOLIM4 POLA2 MT1E CYP2C8 CERCAM FANCC EXD3 ADISSP NQO1 PDE8A C8A MYD88 RPL19 CYP2C18 PAIP2B MLYCD HELLS STS TRMT11 TPD52L1 AKR1B10 LYVE1 ACADS PAPSS2 PRCC ADGRA3 TSR3 KDM6B LIPG PTH1R CLIC6 RB1CC1 CCDC88A IK PIGR MCM7 RNASEH2A SZT2 MAP2 PTK2 EPB41L4A IGF1 SRD5A2 TROAP ANXA10 EHD3 HSD17B12 HEY1 SLC16A2 PNP CBS GABRR1 HTATIP2 CYP4F3 MARCKS NSUN5 PODXL PROC CATSPERB CXCL9 NEDD8 CNOT2 CPOX DERA TAP1 CEP162 MMACHC ASGR2 NFATC3 USH2A ETFDH PLEKHF2 SLC66A2 SEMA5A SLC38A6 ZNF334 ADD1 KDSR SHFL CHST7 ABAT KCNAB2 JUNB NR1I2 DMPK ZSCAN9 ITGB5 PLPP3 RHOC SATB1 EFL1 TOLLIP HMGN4 ATP1A1 ZCCHC2 GCDH UBD MACROH2A1 EGFR MPC1 STEAP3 WDHD1 NECTIN3 HAO2 PTP4A3 KCNN2 SRPRA HP WASHC5 AOPEP CXCL6 CLU TMED7 BACE1 PDE3B LPA NPC1L1 FUT3 CYP2E1 BIN1 E2F3 ECHDC2 CD14 VWA8 DCAF11 GRIN1 NABP2 ARFGEF1 ZNF16 ALDH2 HORMAD2 SIRT2 F8 JUN SEC31A FAM131A RGS10 MCM4 STOM LAMC1 CDC20 ARMC6 ARK2N ROBO1 ACADL CRHBP KCNK5 HPN
Column: 41598_2017_10930_MOESM2_ESM.xls-Agreement_with_nonparam-Unnamed_2
Caption: Supplementary Data

Paper: PMC5617840
